Paper: PMC2637250
Gene lists read by software from the paper's tables and supplementary files (Rummagene). Names were converted to human gene symbols, whatever the organism studied; row order is not kept.

Column: v1.xml-Table_1-Unnamed_1
Genes (8): AQP1 C5 C4A RLN2 HMX1 C6 C3 C2
